Paper: PMC9169834
Gene lists read by software from the paper's tables and supplementary files (Rummagene). Names were converted to human gene symbols, whatever the organism studied; row order is not kept.

Column: pnas.2119531119.sd03.xlsx-Tab_2-Oligonucleotides_used_for_RT-qPCR
Genes (6): UFL1, GAPDH, ISG15, IFNB1, IFIT1, IFNL1
